Source: Rummagene, which extracts columns of genes from supplementary tables. Genes are given as human symbols even where the study used another organism, and not in the table's order.

Genes (5): ACKR5 GPI LMNA NKX2-1 SERPINF2
Column: fphar-11-00705.nxml--Source
Caption: al., 2000; Doshi et al., 2016; Sun et al., 2017; Zhu et al., 2018 (**Table 3**)  HPLC Q-TOF/MS analysis results for chemical contents in the ethanol extract of AAM (positive ions)FPLCASBHCAMFAAPAMR

Paper: PMC7242742
